Paper: PMC9234518
Source: Rummagene, which extracts columns of genes from supplementary tables. Genes are given as human symbols even where the study used another organism, and not in the table's order.

Column: Table_1.XLSX-Suppl_Table_S3-Unnamed_0; Table_1.XLSX-Calibration_curves-Unnamed_0
Caption: a multi-analyte Luminex system, we screened for the secretion of cytokines and growth factors (**Supplementary Table S3**)  Click here for additional data file
Genes (12): IL10 IL13 IL15 IL17A IL2 IL3 IL4 IL5 IL6 IL7 IL9 VEGFA
